Paper: PMC4488092
Source: Rummagene, which extracts columns of genes from supplementary tables. Genes are given as human symbols even where the study used another organism, and not in the table's order.

Column: BMRI2015-453289.nxml--Spot_name
Caption: more than 50, which indicates extensive homology, was obtained for the five distinctive spots (**Table 1**)  Mass spectrometric identification of protein spots from MCF-7 and HMEpC growth media using MASCOT search engine and NCBI databaseCPA4AATHPHSC70ON
Genes (5): CPA4, HSPA8, SPARC, SERPINA1, HP
